Source: Rummagene, which extracts columns of genes from supplementary tables. Genes are given as human symbols even where the study used another organism, and not in the table's order.

Genes (14): TFAM SLC1A1 MFN2 OPA1 SLC38A7 MFN1 BCL2 PCNA SLC1A4 MT-ND4 NRF1 MTFR1 MTFP1 DNM1
Column: v1.xml-Table_2-Gene

Paper: PMC13589074
